Gene lists read by software from the paper's tables and supplementary files (Rummagene). Names were converted to human gene symbols, whatever the organism studied; row order is not kept.

Genes (11): ACTB ALDH1A1 CCL28 DCK DKK3 PAPSS2 PERP S100A2 SIRT2 SPARC SPRR3
Column: v1.xml-Table_2-Gene

Paper: PMC6367123
